Paper: PMC12174396
Source: Rummagene, which extracts columns of genes from supplementary tables. Genes are given as human symbols even where the study used another organism, and not in the table's order.

Column: fphar-16-1604473.nxml-TABLE_2-Gene
Genes (5): AK3, CDH4, GRIN2D, HPGD, RC3H2

Column: fphar-16-1604473.nxml-TABLE_4-Gene
Genes (15): CNTN6, DENND1B, EIF4E1B, GNG4, KCNH1, MTMR7, NIPSNAP2, PHEX, PLCG2, RAB3IP, RBMS3, RNF152, SHISAL1, TMEM169, TRIM71
